Paper: PMC10528021
Gene lists read by software from the paper's tables and supplementary files (Rummagene). Names were converted to human gene symbols, whatever the organism studied; row order is not kept.

Column: diagnostics-13-02929.nxml--Antigen
Caption: Of the 20 ELISA (CENP-B)-positive cases, all 20 were consistent with the A-cube-positive cases (**Table 2**)  The results for each antibody. SD: standard deviationCentromere protein A (CENPA)Centromere protein B (CENPB)Topoisomerase I (Topo |)RNA polymerase III subunit A (RNAPⅢ(RP155))RNA polymerase III subunit C (RNAPⅢ(RP11))DNA-directed RNA polymerase I subunit RPA1 (RNAP1(POLR1A))RNA Polymerase II Subunit A (RNAPⅡ(POLR2A))Th/To ribonucleoprotein (POP1)Th/To ribonucleoprotein (RPP25)FibrillarinNucleolus-organizing regionRNPC3Sjogren syndrome/scleroderma autoantigen 1 (SSSCA1)SNRNP70SNRPASNRPCSNRPB2XRCC5XRCC6EXOSC10EXOSC9PSME3HARSTARSAARSGARSNARSIARSFARSAFARSBSRP54SRP14SRP19SRP68SRP72CHD3CHD4TRIM33TRIM24TRIM28MORC3SMN1
Genes (29): AARS1 CHD3 CHD4 EXOSC10 EXOSC9 FARSA FARSB HARS1 IARS1 MORC3 NARS1 PSME3 RNPC3 SMN1 SNRNP70 SNRPA SNRPB2 SNRPC SRP14 SRP19 SRP54 SRP68 SRP72 TARS1 TRIM24 TRIM28 TRIM33 XRCC5 XRCC6
